Gene lists read by software from the paper's tables and supplementary files (Rummagene). Names were converted to human gene symbols, whatever the organism studied; row order is not kept.

Genes (13): CD274, DNMT1, EGFR, FBP1, FOXM1, FOXP3, NAT10, PGK1, PTEN, SOX21, TCF7, WT1, YAP1
Column: fmolb-10-1304639.nxml--Substrate
Caption: all of them mentioned in this article are listed separately in Table 1 and **Table 2**  Summary of DUBs reported in PDACPGK1HIF-1αH2APD-L1FBP1DNMT1FKBP51Nrf2/YAPNotch1SnailYAP1TAZTGFBP2WT1FOXM1PTENNAT10β-CateninLATSEGFRTCF7SOX21FOXP3

Paper: PMC10761520
